Paper: PMC6517330
Gene lists read by software from the paper's tables and supplementary files (Rummagene). Names were converted to human gene symbols, whatever the organism studied; row order is not kept.

Column: main.nxml--Formulation_code
Caption: °C in the first phase and 25 °C in the second phase were selected (**Table 1**)  Optimization table for speed, solvent and concentrationF1F2F3F4F5F6F7F8F9F10F11
Genes (9): F8 F5 F3 F7 F9 F11 ATP5PF F2 F10
